Paper: PMC10523659 (part 2 of 2)
Gene lists read by software from the paper's tables and supplementary files (Rummagene). Names were converted to human gene symbols, whatever the organism studied; row order is not kept.

Column: 12974_2023_2891_MOESM3_ESM.xls-DEGs-72h-Unnamed_12
Caption: To map the comprehensive information of JEV-infected hBMECs, RNA-Seq was carried out at 12, **3**  Additional file 3: Table S3. RNA-seq quantified in JEV-infected hBMECs at 12, 36, and 72 hpi
Genes (2200): AANAT AARS1 ABCA3 ABCC3 ABCC4 ABCG1 ABCG2 ABHD10 ABHD2 ABLIM1 ABR ACACA ACACB ACO1 ACOT1 ACOX3 ACSBG1 ACTN2 ACTR1B ACTR3C ACVRL1 ACY3 ADA ADA2 ADAM11 ADAMTS13 ADAMTS4 ADAMTS7 ADAMTS9 ADAP1 ADAR ADARB2 ADCK1 ADCK5 ADGRB2 ADGRE1 ADGRE2 ADGRF5 ADGRG3 ADGRG6 ADGRL2 ADGRV1 ADM ADORA2A ADRB2 ADSL ADTRP AEN AGL AHNAK AHNAK2 AIF1L AIFM3 AIPL1 AKAP11 AKAP8L AKAP9 AKR1C3 ALG14 ALG3 ALG8 ALKBH1 ALKBH2 ALOX5 ALS2CL AMIGO2 AMMECR1 AMOTL2 AMPD3 ANAPC10 ANAPC15 ANK2 ANKRD1 ANKRD29 ANKRD37 ANKRD44 ANKRD63 ANO6 ANO9 ANPEP ANTXR1 ANXA11 ANXA4 ANXA8 ANXA8L1 ANXA9 AOC2 AOC3 AP1G2 AP1M2 AP2B1 AP4M1 AP4S1 AP5S1 APC APC2 APLN APOBEC3B APOBEC3G APOL1 APOL2 APOL3 APOL6 APOLD1 APP APPL2 AQP11 AQP3 ARAP3 ARB2A ARC AREG ARF4 ARFGAP1 ARFRP1 ARHGAP31 ARHGAP35 ARHGAP44 ARHGEF12 ARHGEF9 ARID5A ARL10 ARL14EPL ARL4A ARL4D ARL5C ARL6IP5 ARL6IP6 ARLN ARMCX2 ARNT2 ARPIN ARRB1 ARRDC4 ARSB ARSD ARSL ASCL1 ASH1L ASL ASNS ASPNAT ASPRV1 ASRGL1 ATF3 ATF4 ATG2B ATM ATP13A3 ATP1B2 ATP2B1 ATP2B4 ATP4A ATP5MC2 ATP6V1E2 ATP9A ATPSCKMT ATRX ATXN1 ATXN7L2 AUNIP AURKA AURKB AURKC AVIL AVPI1 AZGP1 AZIN2 B2M B3GALT6 B3GALT9 B3GNT7 B4GALNT3 B4GALT6 BACE1 BAMBI BATF2 BAZ2B BBC3 BBS9 BBX BCAS1 BCAS3 BCHE BCKDHB BCL2L11 BCL2L14 BCL6 BCO1 BEAN1 BEX5 BGN BICC1 BICRAL BIRC6 BKGD BLTP1 BNIP1 BNIP3L BORA BPHL BRD10 BRD2 BRD3OS BRIX1 BSPRY BST2 BTBD9 BTD BTG2 BTN3A1 BTN3A2 BTN3A3 C11orf96 C12orf60 C1QTNF1 C1QTNF4 C1QTNF6 C1R C1RL C1S C1orf216 C1orf52 C2 C22orf23 C2CD3 C2orf92 C4B C5 C5orf34 C6orf120 C6orf136 C7orf57 C8orf58 CA3 CA9 CABYR CACNA1G CACNA1I CACNA2D2 CACNG8 CAMKV CAMSAP3 CAPN2 CAPS CARD16 CARF CARMIL3 CASP1 CASP10 CATSPERG CAV1 CAVIN4 CBX5 CCDC125 CCDC157 CCDC183 CCDC191 CCDC194 CCDC198 CCDC28B CCDC59 CCDC66 CCDC92 CCDC92B CCDC9B CCL17 CCL19 CCL2 CCL22 CCL25 CCL5 CCM2L CCNA1 CCND2 CD109 CD151 CD160 CD163L1 CD24 CD274 CD37 CD44 CD74 CD79B CD83 CD99L2 CDA CDC25A CDC42BPA CDCA2 CDCA5 CDCA8 CDH1 CDH13 CDH16 CDH2 CDH24 CDH3 CDH4 CDH5 CDHR3 CDK1 CDK18 CDK19 CDK2AP1 CDK3 CDK5 CDK5R1 CDK5RAP1 CDK7 CDKN1C CDKN2C CDNF CDR2 CDS2 CDT1 CEACAM1 CEBPB CEMIP CENPB CENPU CENPV CEP85 CEP95 CERK CERT1 CES3 CFAP144 CFAP20 CFAP300 CFAP410 CFAP45 CFAP96 CFB CFH CGB7 CH25H CHD3 CHD5 CHD9 CHEK2 CHM CHMP3 CHMP4A CHMP5 CHMP6 CHORDC1 CHPF2 CHRD CHRNA3 CHRNB1 CHRND CHST14 CHST15 CHTF8 CIBAR1 CILP2 CIMAP1B CIRSR CKLF CKMT1B CKS1B CKS2 CLCN3 CLCN5 CLCNKA CLDN15 CMPK2 CMTM1 CMTM4 CMTM5 CMTR1 CNBP CNP CNTF CNTNAP3 COBL COL12A1 COL18A1 COL1A1 COL26A1 COL4A1 COL4A2 COL4A5 COL9A3 COQ8A COQ9 CORO2B COX18 COX6B2 CP CPA4 CPA5 CPAMD8 CPE CPEB4 CPNE2 CPNE7 CPQ CPS1 CPT1B CPT1C CPXM1 CRABP2 CREB3L3 CREB5 CRISPLD2 CRLF1 CRY2 CRYAB CRYBG2 CRYBG3 CSAG1 CSAG3 CSF2 CSF3 CSGALNACT1 CSRP2 CT45A1 CT45A10 CTC1 CTDSP1 CTDSPL CTNNBIP1 CTSK CTTN CTU2 CUX1 CWF19L2 CXCL1 CXCL10 CXCL11 CXCL2 CXCL3 CXCL8 CXXC5 CYB561A3 CYB5D2 CYB5R3 CYBRD1 CYP1A1 CYP24A1 CYP27C1 CYP2J2 CYP3A5 CYP4F11 CYP4V2 CYP51A1 CYS1 DAAM2 DACT3 DAG1 DAPP1 DBF4 DBF4B DBNL DBP DCBLD2 DCDC2 DCHS1 DCTN1 DDIAS DDIT3 DDIT4 DDO DDX39B DDX55 DDX60 DDX60L DEF6 DENND2A DENND2B DENND2C DENND2D DENND6B DEPDC7 DES DGAT2 DGCR8 DGKH DHCR24 DHDH DHFR2 DHRS12 DHRS2 DHX58 DHX9 DISP1 DISP2 DLL1 DLL4 DMBX1 DNAH1 DNAH10 DNAH3 DNAH5 DNAJB1 DNAJB4 DNAJC13 DNAJC2 DNAJC25 DNAJC30 DNTTIP1 DOC2A DOCK1 DOCK4 DOCK7 DOCK9 DOK3 DOK7 DPF1 DPF2 DPH2 DPY19L1 DPYSL2 DPYSL3 DPYSL4 DSC3 DSCAML1 DSCC1 DSG2 DST DTL DTWD2 DTX3L DTX4 DUSP1 DUSP15 DUSP18 DUSP2 DUSP26 DUSP5 DUSP8 DUSP9 DYNC1H1 DYNC2H1 DYNC2I1 DYRK4 E2F7 EAF2 EAPP EBF4 ECE1 ECM1 EDIL3 EEF1A1 EEF1AKMT4 EEF1B2 EEPD1 EFHB EFNA1 EFNB1 EGFLAM EGR1 EGR2 EGR4 EHF EID1 EIF2AK2 EIF2S3B EIF3C EIF3F EIF3L EIF4B EIF4EBP2 EIF4G3 ELAC1 ELOVL6 EMC10 EME1 EME2 ENHO ENO2 ENOSF1 ENTPD2 EOMES EPCAM EPHA1 EPHB3 EPHB6 EPM2AIP1 EPS8L1 EPSTI1 ERAP2 ERC1 ERCC1 ERCC5 ERICH5 ERLIN2 ERMAP ERMARD ERVV-2 ESPNL ESYT1 ETAA1 ETNK1 ETV2 ETV7 EXO1 EXOC3L1 EXOC4 EXOC6B EXTL1 F2RL1 FA2H FAABTP FADS1 FADS3 FAM110A FAM13A FAM167A FAM171A1 FAM184B FAM20C FAM228B FAM229B FAM24B FAM43A FAM43B FANCF FARP1 FAT1 FAT4 FAXC FBLN2 FBXL14 FBXL17 FBXO15 FBXO32 FBXO4 FBXO6 FCGBP FCHO1 FEM1A FER FGD2 FGD3 FGF2 FGFBP1 FGFR3 FGGY FHL2 FILIP1 FIP1L1 FJX1 FKBP11 FKTN FLNC FLOT1 FLVCR2 FMNL3 FN1 FNBP4 FNDC10 FNDC11 FNTB FOCAD FOS FOSB FOSL1 FOXA1 FOXA3 FOXC1 FOXF1 FOXJ1 FOXO3B FOXO6 FRAT1 FRMD4A FRMD4B FRMPD1 FRMPD3 FRYL FSCN2 FST FTH1 FTL FURIN FXYD2 FXYD6 FZD4 GAB3 GABBR1 GABPB2 GAD1 GADD45A GADD45B GAL GAL3ST1 GALNT1 GALNT12 GALNT16 GALNT3 GAPDH GAREM2 GATA2 GATA3 GATA6 GATD1 GATD3 GBE1 GBP1 GBP4 GBP5 GBX2 GCH1 GCNT1 GDF15 GDPGP1 GEM GFI1 GFY GGACT GHDC GIMAP2 GINS3 GJB2 GKAP1 GLA GLB1L GLCCI1 GLDN GLIS1 GLIS3 GLRB GLRX GLS GLS2 GMPR GNB3 GNG4 GNG8 GNL3 GNS GOLGA7B GOLGA8A GOLM2 GOLT1A GPC2 GPLD1 GPM6A GPR135 GPR137C GPR161 GPR162 GPR20 GPR3 GPR35 GPRASP3 GPRC5A GPS2 GPX3 GREB1 GRHL1 GRIP2 GRM4 GSDMB GSTO2 GSTT2 GTF2B GTF2H3 GTF2IRD2 GTF2IRD2B GTPBP1 GULP1 GYS1 H1-0 H1-10 H2AC11 H2AC20 H2AC25 H2AC6 H2BC12 H2BC26 H3-3B H3C6 H4C14 H6PD HAP1 HAPLN1 HAPLN3 HAUS8 HDAC4 HDGFL3 HEATR4 HECTD1 HELZ2 HEMK1 HENMT1 HERC1 HERC2 HERC5 HERC6 HES4 HES7 HESX1 HEY2 HFE HGSNAT HIC1 HIPK2 HLA-A HLA-B HLA-C HLA-DMA HLA-DPA1 HLA-E HLA-F HLCS HMCN1 HMGA2 HMOX1 HOMEZ HOOK3 HOXA7 HOXB5 HOXB9 HPCAL4 HPD HPS5 HPS6 HRK HROB HS2ST1 HSD11B2 HSD17B14 HSF2 HSH2D HSPA1A HSPA1B HSPA1L HSPA2 HSPA6 HSPG2 HTRA1 HVCN1 HYAL3 ICAM2 ICAM5 ICOSLG ID2 IDE IDO1 IDS IFI16 IFI27 IFI35 IFI44 IFI44L IFI6 IFIH1 IFIT1 IFIT2 IFIT3 IFIT5 IFITM1 IFITM2 IFITM3 IFNAR2 IFNB1 IFNL1 IFNL2 IFNL3 IFNL4 IFRD1 IFT172 IFT20 IFT46 IFT70A IFT88 IGDCC4 IGF2R IGFBP1 IGFBP6 IGSF10 IL11 IL12A IL15RA IL17C IL18BP IL1B IL1R2 IL22RA1 IL27 IL2RG IL31RA IL34 IL4I1 IL6 IL6ST IL7R ILK ING2 INO80B INO80D INTS12 INTS15 INTS3 IP6K2 IPPK IQANK1 IQCB1 IQCE IQCN IQGAP1 IREB2 IRF1 IRF5 IRF6 IRF7 IRF9 IRX2 ISG15 ISG20 ISM2 ITGA10 ITGA6 ITGA7 ITGAV ITGB1 ITGB3 ITGB8 ITPA ITPKA ITPR2 JAG1 JAK3 JAKMIP3 JPH4 JRK JUNB KAT2B KAT6B KAZN KCNB1 KCND1 KCNH1 KCNJ16 KCNJ2 KCNMA1 KCNMB4 KCNN1 KCNN3 KCNQ2 KCNQ4 KCTD11 KCTD12 KCTD6 KDM4B KDM6A KEL KHDC4 KIAA1549 KIAA1549L KIF12 KIF1B KIF1C KIF21B KIF22 KIF2C KIRREL1 KIRREL2 KIRREL3 KIZ KLB KLC3 KLF15 KLF2 KLF4 KLF8 KLHDC1 KLHDC7B KLHL11 KLHL14 KLHL21 KLHL27 KLHL5 KLK1 KLK10 KLRC4-KLRK1 KNSTRN KPNA2 KRCC1 KRT14 KRT15 KRT16 KRT17 KRT33B KRT34 KRT38 KRTAP2-3 KRTAP2-4 KTI12 KTN1 L3MBTL1 LAD1 LAG3 LAMC2 LAMP3 LAP3 LAPTM5 LBH LBX2 LCAT LCMT2 LDHA LEPR LETM2 LGALS3BP LGALS9 LGI3 LHX4 LHX6 LIN7B LIN9 LINGO1 LIPE LMBRD2 LMLN LMO2 LOC102724594 LONRF3 LOXL3 LPGAT1 LPIN3 LPP LRBA LRCH3 LRG1 LRP1 LRP10 LRP3 LRRC15 LRRC32 LRRC43 LRRC4B LRRC73 LRRN4 LSM12 LSM3 LSS LTB LTB4R LTC4S LURAP1L LUZP2 LY6E LYAR LZTS1 MACF1 MAFF MAGEA11 MAGEH1 MAGI2 MAGIX MAGT1 MAL2 MAML3 MAN1A2 MAN2B1 MAN2B2 MANEAL MAP1A MAP1B MAP3K8 MAP7 MAPRE3 MARCKSL1 MARVELD1 MARVELD3 MASTL MAT1A MATK MATN4 MAVS MBD5 MBLAC2 MBOAT2 MCEE MCEMP1 MCM10 MDFI MDGA1 MDK MDN1 MED18 MED8 MEGF6 MEGF8 MEGF9 MEOX1 MERTK MESP1 METTL1 MFSD1 MFSD11 MFSD2A MFSD6 MGAT2 MGLL MICB MIMS2 MINAR1 MINDY1 MISP MMAA MMAB MMEL1 MMP1 MMP10 MMP15 MMP17 MMP7 MND1 MNMIP1 MOB3A MOCS3 MPC1 MPDZ MPHOSPH10 MPZL3 MRC2 MREG MRPL17 MRPL2 MRPL46 MRPS17 MRPS26 MRPS30 MRTFB MSANTD2 MSI2 MSRA MSRB3 MT-ATP6 MT-ATP8 MT-CO3 MT-CYB MT-ND5 MT-ND6 MT1X MTERF3 MTFR2 MTG1 MTHFD2 MTHFD2L MTHFR MTSS2 MUC1 MUC3A MUC5B MX1 MX2 MXD1 MYB MYBL2 MYC MYCBP2 MYCL MYH7 MYL5 MYLIP MYLK3 MYO1C MYO1D MYO1F MYO5A MYO9A MYOF MYOZ1 MZF1 MZT2B NABP1 NACC2 NAGLU NALCN NAP1L3 NAPA NAPSA NAT16 NATD1 NBEA NBEAL1 NBPF10 NBPF20 NCAPH NCF1 NCF2 NCKAP5 NDC80 NDRG2 NDRG4 NDUFAF4 NDUFAF5 NDUFB3 NDUFB8 NEBL NECTIN3 NEDD9 NEGR1 NEIL1 NEIL3 NEK11 NEK2 NEK8 NEK9 NEO1 NES NEURL1 NEURL1B NEURL3 NEXN NF1 NFAM1 NFE2 NFE2L3 NFKBIZ NFYB NGEF NGFR NHS NIBAN1 NKD1 NLRC5 NLRP2 NME1-NME2 NMI NMNAT1 NMNAT2 NMRK1 NMT2 NOAZFP NOC4L NOCT NOD2 NOG NOL4L NOL6 NOMO3 NOP16 NOP53 NOS2 NOS3 NOXA1 NPAS1 NPC1L1 NPHS1 NPNT NPPC NPR3 NR1D1 NR1H3 NR1I3 NR2F1 NR3C2 NR4A1 NR4A2 NR4A3 NRARP NRP2 NRTN NRXN2 NSD1 NSRP1 NSUN5 NT5C3A NT5E NTMT1 NTNG2 NTRK1 NUBPL NUDT13 NUDT17 NUDT18 NUFIP1 NUPR1 NUSAP1 NWD1 NXPH3 NXPH4 NXT2 OAF OAS1 OAS2 OAS3 OASL OAZ3 OBSCN OBSL1 OGDHL OGFR OLAH ONECUT1 OPLAH ORAI2 ORAI3 ORC6 OSER1 OSGIN1 OSR1 OTOF OVGP1 OVOL2 OXCT1 OXNAD1 P2RY2 PACRG PACSIN1 PADI3 PAM PAM16 PANO1 PAPLN PAPPA PAPSS2 PAQR8 PARD3B PARP10 PARP12 PARP14 PARP2 PARP6 PARP9 PATL1 PAX8 PAX9 PBRM1 PBX4 PC PCDH1 PCDH18 PCDHGC3 PCMTD2 PCSK6 PCYOX1 PCYT2 PDCD1 PDCD1LG2 PDCD2L PDE2A PDE4A PDE6B PDE9A PDGFC PDGFRB PDGFRL PDK1 PDPK1 PDRG1 PELI2 PER1 PEX10 PEX12 PFAS PFDN2 PFKL PGAP1 PGAP3 PGBD4 PGF PGK1 PGLS PGM1 PGS1 PHF11 PHGDH PHLDB3 PHOSPHO1 PIGF PIGL PIGM PIGQ PIK3R1 PIM1 PIM3 PINX1 PIR PITHD1 PKD2 PLA2G4A PLA2R1 PLAAT2 PLAAT4 PLAC1 PLAUR PLD4 PLEC PLEKHA4 PLEKHA6 PLEKHA7 PLEKHG2 PLEKHG6 PLEKHN1 PLIN4 PLK2 PLPP5 PLPP6 PLPP7 PLSCR1 PMAIP1 PMEPA1 PMFBP1 PML PNMT PNPLA7 PNPT1 POC5 PODNL1 PODXL POFUT4 POGLUT2 POGLUT3 POLA1 POLE3 POLQ POLR1A POLR2A POLR2C POLR2J3 POLR2K POM121L2 POMK POP7 POU3F2 POU5F1 PPARGC1B PPFIBP1 PPM1H PPM1K PPP1R10 PPP1R15A PPP1R15B PPP1R16B PPP1R1B PPP1R3C PPP1R3G PPP1R9A PPP2R2C PPP3CB PPP4R3B PPRC1 PRDM12 PRDM16 PRDM5 PRKACB PRKCA PRKCG PRKCQ PRKD2 PRKDC PRMT2 PRMT5 PRMT6 PROB1 PROS1 PROSER2 PROX1 PRPF3 PRPH PRPS1 PRR11 PRR19 PRR20G PRR5L PRRT2 PRRX2 PRSS35 PRSS56 PRSS8 PSD2 PSD3 PSD4 PSG6 PSG9 PSKH1 PSMB8 PSMB9 PSMC3IP PTCD1 PTGER4 PTGES PTGIR PTGS1 PTH1R PTK6 PTN PTPN11 PTPN13 PTPN9 PTPRE PTPRF PTPRG PTPRK PTRH2 PTRHD1 PTTG1 PYCR3 PYGB PYGO1 QTMAN RAB15 RAB17 RAB19 RAB39B RAB3A RAB3B RAB3D RAB3IL1 RAB42 RABGAP1L RABGGTB RABL2A RAD51AP1 RAD9A RADX RAET1G RAET1L RALGAPA2 RANBP6 RAP1GAP RAPGEF5 RAPGEFL1 RASA1 RASAL1 RASAL3 RASD1 RASGRF1 RASGRP2 RASGRP3 RASGRP4 RASL10B RASL11A RASSF1 RASSF5 RASSF8 RBCK1 RBM11 RBM15 RBM15B RBM3 RBM48 RBMS1 RBMS3 RBP5 RCN3 RCOR2 RDH10 RDM1 RELN REM2 REPS2 RESF1 RET RETREG1 RFC2 RFC3 RFC4 RFPL4A RFX3 RGCC RGMA RGP1 RGPD6 RGS11 RGS2 RHBDD3 RHBDL1 RHBDL3 RHBG RHCE RHEBL1 RHEX RHOV RIBC1 RIBC2 RIGI RIMS1 RIMS2 RIMS3 RIPOR2 RIPOR3 RIPPLY2 RLIG1 RMC1 RMI1 RND1 RNF103-CHMP3 RNF112 RNF114 RNF122 RNF145 RNF170 RNF207 RNF223 RNF25 RNF32 RNF39 RNPEPL1 ROBO1 ROBO2 ROBO4 ROM1 ROR2 RORC RP9 RPF1 RPH3AL RPL22 RPL22L1 RPL3 RPL41 RPL6 RPL7A RPL9 RPLP0 RPP30 RPS15A RPS27A RPS3 RPS3A RPS6KA2 RPS6KA6 RPS8 RPSA RPSA2 RRAD RSAD2 RSRC2 RTL8B RTN4RL2 RTP4 RUFY4 RUMY1 RUMY2 RUMY4 RYR1 S100A3 S1PR2 SAA1 SAA2 SAA4 SACK1D SACK1H SAFB2 SAMD9 SAMD9L SAR1A SARDH SARM1 SAT1 SBSN SCARF2 SCG2 SCHIP1 SCIN SCN1B SCN3A SCN5A SCN9A SCNM1 SCNN1A SCO2 SCRN3 SCX SDHC SDK1 SEC13 SEC14L2 SEC14L5 SEC24D SEC61A2 SEC61G SECISBP2 SECTM1 SEL1L SELENOM SELENON SEMA3C SEMA3F SEMA4A SEMA6A SEMA6B SEMA7A SERF1B SERPINA6 SERPINB1 SERPINB8 SERPINE1 SERPING1 SESN2 SFXN2 SFXN3 SGF29 SGSM2 SH2D2A SH2D3C SH3BP1 SH3D19 SH3GL3 SH3YL1 SHC2 SHFL SHH SHISA8 SIAE SIGLEC15 SIK1 SIK2 SIRPB2 SIX1 SIX4 SKA2 SKA3 SKAP2 SKIDA1 SLAIN1 SLC11A1 SLC12A3 SLC12A6 SLC13A4 SLC15A3 SLC16A10 SLC16A13 SLC16A14 SLC17A7 SLC19A3 SLC1A1 SLC20A2 SLC22A17 SLC22A23 SLC22A3 SLC23A3 SLC24A1 SLC25A16 SLC25A18 SLC25A19 SLC25A25 SLC25A27 SLC25A28 SLC25A33 SLC25A34 SLC25A6 SLC26A1 SLC26A2 SLC26A5 SLC27A2 SLC27A5 SLC29A3 SLC2A10 SLC2A4 SLC2A4RG SLC2A6 SLC30A1 SLC30A3 SLC30A9 SLC35A2 SLC35E2B SLC38A1 SLC38A10 SLC38A5 SLC39A1 SLC39A10 SLC39A7 SLC3A2 SLC49A4 SLC4A5 SLC4A8 SLC52A3 SLC6A12 SLC6A16 SLC6A20 SLC7A2 SLC9A5 SLC9D1 SLCO2B1 SLCO5A1 SLF1 SLFN13 SLITRK4 SLPI SMAD6 SMG1 SMIM19 SMIM24 SMIM8 SMNDC1 SMOX SMPD3 SMTNL1 SMYD5 SNAI1 SNAI2 SNAPC5 SNED1 SNRPA1 SNX17 SNX29 SOD2 SORL1 SORT1 SOX10 SOX2 SP100 SP110 SP140 SP140L SP5 SP6 SPA17 SPACA6 SPAG5 SPATA2 SPCS3 SPHK1 SPIB SPIRE2 SPMAP2 SPNS2 SPP1 SPPL2A SPRED3 SPRY4 SPTB SRD5A1 SRD5A3 SRGN SRM SRR SRSF1 SRSF2 SSBP3 SSC5D ST8SIA1 STAB1 STAC2 STAG1 STAMBPL1 STARD8 STAT1 STAT2 STEAP1 STK17B STRIP2 STS STX3 STXBP6 SUMF1 SUPV3L1 SUSD1 SUSD2 SUSD3 SVIL SYNC SYNE2 SYNPO SYPL2 SYT12 SYT3 SYTL2 TAF1D TAF5 TAOK1 TAP1 TAP2 TAS1R3 TASOR TAX1BP3 TBC1D32 TBC1D5 TBCD TBCEL TBX1 TBX10 TBX2 TCF25 TCN2 TCP11L2 TDRD7 TEAD3 TEDC2 TENM2 TENT5A TENT5B TENT5C TESC TET2 TEX19 TFAP4 TFPI TFRC TGFB3 TGFBR1 TGIF1 THAP3 THBS3 THEM4 THEMIS2 THSD1 THSD4 THUMPD2 TIGD5 TINAG TIPARP TJP2 TJP3 TKFC TLCD2 TLL2 TLN1 TLR3 TM4SF18 TM7SF2 TM9SF2 TMBIM4 TMEM102 TMEM11 TMEM119 TMEM139 TMEM151A TMEM170B TMEM181 TMEM182 TMEM184A TMEM198 TMEM214 TMEM217 TMEM229B TMEM239 TMEM250 TMEM35A TMEM38B TMEM45A TMEM52 TMEM62 TMEM70 TMEM80 TMEM91 TMEM92 TMOD1 TMSB15A TMX3 TNC TNFRSF11B TNFRSF1B TNFRSF21 TNFSF10 TNFSF13B TNFSF15 TNRC6C TNS1 TNS3 TOP6BL TP53I11 TP53I3 TP53INP1 TPCN1 TPD52L1 TPM1 TPX2 TRAFD1 TRAIP TRANK1 TREX2 TRIB2 TRIM14 TRIM2 TRIM21 TRIM22 TRIM26 TRIM29 TRIM38 TRIM5 TRIM66 TRIM69 TRIM73 TRIOBP TRMT10A TRMT11 TRMT2B TRMT44 TRNP1 TROAP TRPV2 TSC2 TSEN15 TSKS TSPAN13 TSPAN14 TSPAN18 TSPOAP1 TSPYL2 TTC12 TTC13 TTC21A TTC23 TTC3 TTLL1 TTLL11 TTLL6 TTYH2 TTYH3 TUBA1A TUBA4A TUBE1 TUFT1 TUSC1 TUT1 TWNK TWSG1 TXNIP TXNL4B UBA7 UBC UBE2L6 UBE2S UBE2T UBE3B UBE4B UBXN8 UEVLD UFC1 UGGT1 UGT2B7 UIMC1 UNC93B1 UPK1A UPP1 UQCC3 UQCC5 UROS USF3 USH1G USP18 USP2 USP21 USP34 USP40 UTP20 UTP6 UTRN UVSSA VANGL2 VASH2 VCAM1 VCAN VCPKMT VIL1 VIM VIPR1 VMAC VNN1 VPS13A VPS13B VPS13C VPS13D VPS35L VPS36 VPS37D VPS51 VSIG1 VSIG10L VSIG2 VWA5A VWA5B2 VWF WARS1 WAS WASF3 WDR25 WDR31 WDR35 WDR43 WDR45 WDR5B WDR62 WDR75 WDR97 WHAMM WIPF3 WNK2 WNT1 WNT10A WNT11 WNT5B WNT6 WNT8B WSCD1 XAB2 XAF1 XIAP XK XKR9 XKRX XPA XRCC4 XXYLT1 YIPF2 YJEFN3 YOD1 YPEL4 ZBED6 ZBP1 ZBTB12 ZBTB22 ZBTB32 ZBTB37 ZBTB38 ZBTB47 ZBTB8B ZC3H12B ZC3H12C ZC3H4 ZC3H7B ZC3HAV1 ZC3HAV1L ZCCHC12 ZCCHC18 ZCCHC24 ZDBF2 ZDHHC11 ZDHHC11B ZDHHC14 ZEB1 ZEB2 ZFAND2A ZFAND4 ZFHX2 ZFHX3 ZFP36 ZFP69B ZMYND11 ZMYND15 ZNF117 ZNF132 ZNF133 ZNF222 ZNF224 ZNF230 ZNF253 ZNF263 ZNF268 ZNF296 ZNF302 ZNF317 ZNF331 ZNF33A ZNF34 ZNF343 ZNF347 ZNF350 ZNF358 ZNF362 ZNF385A ZNF385C ZNF394 ZNF395 ZNF407 ZNF408 ZNF420 ZNF425 ZNF433 ZNF469 ZNF488 ZNF497 ZNF506 ZNF512B ZNF514 ZNF517 ZNF550 ZNF551 ZNF552 ZNF558 ZNF565 ZNF573 ZNF582 ZNF586 ZNF589 ZNF594 ZNF599 ZNF619 ZNF623 ZNF675 ZNF684 ZNF688 ZNF70 ZNF713 ZNF738 ZNF75D ZNF766 ZNF780A ZNF780B ZNF787 ZNF827 ZNF90 ZNFX1 ZNG1F ZPR1 ZSCAN30 ZWINT

Column: 12974_2023_2891_MOESM7_ESM.docx-0-Antibodies
Caption: Counting Kit (CCK-8) was obtained from Biosharp (Anhui, China). Pyridone 6 (JAK inhibitor I) (A1345**7**)  Additional file 7: Table S7. List of antibodies used in this study
Genes (17): IFI35 IFIH1 IFIT1 IFIT2 IFIT3 IFIT5 IFITM1 IRF1 IRF3 IRF7 ISG15 JAK1 JAK2 RIGI STAT1 TLR3 USP18
